Paper: PMC9170934
Source: Rummagene, which extracts columns of genes from supplementary tables. Genes are given as human symbols even where the study used another organism, and not in the table's order.

Column: main.nxml--Target_genes
Caption: chosen as an internal control. Samples were run in duplicates. Primers for real-time PCR (**Table 1**)  Nucleotide sequences of specific primers used for real-time PCRMC2RTSPOVIMStARCYP11A13BHSD2CYP21A2CYP19A1SF-1GRCREBBHMTAHCYL1DNMT1GNMT1β-actin
Genes (11): AHCYL1, BHMT, CREB1, CYP11A1, CYP19A1, CYP21A2, DNMT1, MC2R, NR5A1, TSPO, VIM
